Gene lists read by software from the paper's tables and supplementary files (Rummagene). Names were converted to human gene symbols, whatever the organism studied; row order is not kept.

Genes (10): EMC7, FLT1, BCL11A, PGLYRP1, HBG1, DMRT1, FOXO3, GSTP1, FRMD1, HBB
Column: mmc1.pdf-241-Unnamed_0

Genes (13): ZBTB7A, PIEZO2, SLC28A3, SIN3A, HIF1A, MRPS22, TICRR, PLCB1, PRLR, HMOX1, TMEM161B, SERPINA6, OR51B6
Column: mmc1.pdf-243-Unnamed_0

Paper: PMC13508651
